Paper: PMC8333028
Source: Rummagene, which extracts columns of genes from supplementary tables. Genes are given as human symbols even where the study used another organism, and not in the table's order.

Column: Table1.XLSX-Diff_Down-TableS1_The_result_of_DEG
Caption: Click here for additional data file
Genes (624): AADACL2 AADACL4 ABCB11 ABCB5 ACADL ACOT12 ACSM2A ACSM2B ACSM5 ACTL6B ADAD2 ADCYAP1R1 ADGRA1 ADGRB3 ADGRG4 ADH1A ADIPOQ ADRA1A ADRB3 AGTR1 AGTR2 AICDA AKAIN1 ALK AMER2 AMER3 AMHR2 AMPD1 ANGPTL5 ANGPTL7 ANKRD62 ANKRD7 ANO3 APOB APOC3 AQP12A AQP4 AQP8 ARHGAP36 ARL5C ARPP21 ART1 ASB11 ASB5 ASCL1 ASCL4 ASPA ASTN1 ATCAY ATP13A5 ATP1A2 ATP2B2 ATP2B3 AVPR1B BCHE BEND4 BEST4 BEX1 BMP3 BRINP2 BRINP3 BTNL2 C10orf105 C10orf90 C14orf180 C16orf96 C1QTNF9 C1orf167 C1orf94 C2orf80 CA1 CA10 CA7 CABP2 CACNG5 CACNG6 CACNG7 CADM2 CADM3 CALY CASR CAV3 CBLN2 CCDC160 CCDC169 CCDC169-SOHLH2 CCL16 CCL23 CCN5 CD300LG CDH10 CDH12 CDH18 CDH19 CDH22 CELA1 CELA3A CELA3B CELF4 CFAP221 CFAP95 CFC1 CHAT CHRM2 CHRNA4 CHST8 CHST9 CIDEA CIMIP4 CLCA2 CLCNKB CLDN17 CLDN19 CLDN8 CLEC19A CLEC4G CLEC4M CLVS2 CMA1 CMTM5 CNGA3 CNGB1 CNR1 CNTFR CNTN2 CNTN5 CNTN6 CNTNAP4 COL19A1 COL6A5 COX6A2 CPB1 CPEB1 CPNE4 CRB1 CRHBP CRYGD CSMD1 CTNNA3 CTNND2 CTXN2 CTXN3 CTXND1 CUX2 CWH43 CXCR5 CYP8B1 DACH2 DAO DCAF12L1 DCAF12L2 DDX25 DEFB132 DHRS7C DIRAS2 DLGAP2 DMRTA1 DNER DPEP3 DPP6 DPYSL5 DUSP21 ECRG4 EFHC2 ELANE ELAVL3 ENAM ENPP6 EPHA5 EPHA6 ERBB4 ERICH3 ERVFRD-1 EZHIP FADS6 FAM133A FAM135B FAM153A FAM163B FAM170B FAM180B FAM187B FCRL4 FETUB FEV FFAR1 FGF16 FGFBP2 FMN2 FNDC9 FOXD3 FRMPD4 FRRS1L FUT9 FXYD1 G6PC1 GABRA1 GABRG1 GABRG2 GABRG3 GAL3ST3 GALR1 GBA3 GC GCG GCGR GDF1 GH1 GKN2 GLYATL3 GNG13 GNG8 GPC5 GPM6A GPR119 GPR12 GPR142 GPR149 GPR15 GPR26 GPR31 GPR33 GPR88 GRIA1 GRIA2 GRIA4 GRID2 GRIN2A GSG1L GUCA2B H1-7 HAND1 HBM HEMGN HEPACAM HHATL HMGCLL1 HMX2 HMX3 HPCAL4 HRK HS3ST6 HS6ST3 HSD3B2 HSF5 HSPB3 HTR1E HTR3A HTR3B HTR3C HTR3E HTR4 HTR5A IGSF11 IL1RAPL1 IL2 IL25 INA INSL5 IQCM IRX1 IRX6 ITPRID1 JPH3 KBTBD13 KCNA1 KCNA4 KCNB1 KCNB2 KCNC2 KCNE2 KCNG3 KCNH5 KCNIP1 KCNQ5 KCNS2 KCTD4 KCTD8 KHDRBS2 KIAA0408 KIF1A KIR3DL2 KLHL1 KLHL34 KLHL40 KLRF2 KRT1 KRT14 KRT222 KRT24 KRT25 KRT27 KRT9 KRTAP13-2 LCE2A LCN10 LCN6 LGI1 LGI3 LHFPL1 LHFPL4 LIPI LIX1 LMNTD1 LMO1 LMX1A LONRF2 LRAT LRRC3B LRRC52 LRRTM1 LRRTM3 LRTM1 LVRN MAB21L1 MAFA MAGEB2 MAGEE2 MAL MAMDC2 MAPK4 MAS1L MCHR2 MDGA2 MEI4 MEP1B MGAT4C MMD2 MMP27 MOBP MOG MORC1 MORN5 MPPED1 MRGPRD MRGPRE MRGPRX2 MROH2B MS4A10 MS4A12 MT1B MT1HL1 MUSK MYH2 MYL2 MYL7 MYOC MYOT MYT1L NAP1L2 NAT8 NCAN NCR2 NDST4 NECAB2 NEFL NEFM NEUROD1 NEXMIF NGB NKAIN3 NKX1-2 NLGN1 NMBR NMRK2 NOL4 NOTO NPAP1 NPAS4 NPHS2 NPY NPY2R NPY5R NR1H4 NRG2 NRG3 NRSN1 NRXN1 NSG2 NTNG1 NUPR2 NXPH2 OLFM3 OPN4 OR10G4 OR14I1 OR14K1 OR1E1 OR2L13 OR2S2 OR2T8 OR2W3 OR3A1 OR3A2 OR52N4 OR6F1 OR6M1 OR6T1 OR8D1 OR8D4 OR8G5 OSTN OTOP2 OTOP3 P2RX2 P2RY4 PABPC1L2A PABPC1L2B PAK5 PCARE PCDH10 PCDH11X PCDH11Y PCDH15 PCDH8 PCDHB1 PCOLCE2 PCSK2 PENK PGA5 PGLYRP2 PGPEP1L PHF21B PHOX2A PHOX2B PI16 PIK3C2G PIRT PKHD1L1 PLA2G2C PLCXD3 PLD5 PLG PLP1 PLSCR5 PMP2 PNLIPRP3 POM121L2 POU3F3 POU3F4 PPY PRIMA1 PROKR1 PRPH PRTN3 PSMA8 PTPRQ PTPRZ1 PYY RALYL RASGEF1C RBM46 RERGL RFPL4AL1 RGS22 RHAG RIMS4 RIPPLY2 RIT2 ROPN1 ROS1 RPH3A RSPO2 RXRG SCG3 SCGB1D2 SCGB2A1 SCGN SCN11A SCN2B SCN7A SCNN1G SCTR SEMA3E SEPTIN12 SERPINA11 SERPINA9 SERPINB11 SERTM1 SEZ6L SFRP5 SFTPA1 SFTPC SFTPD SGCG SH2D7 SH3GL2 SH3GL3 SLC10A2 SLC10A4 SLC13A1 SLC16A12 SLC17A1 SLC17A3 SLC17A8 SLC18A3 SLC27A6 SLC30A10 SLC30A8 SLC32A1 SLC39A12 SLC4A1 SLC4A10 SLC5A11 SLC5A7 SLC5A8 SLC6A11 SLC6A15 SLC6A19 SLC6A2 SLC6A5 SLC7A14 SLC7A3 SLCO4C1 SLITRK1 SLITRK2 SLITRK3 SMIM28 SMIM43 SNAP25 SNAP91 SNCB SNTG1 SNTG2 SOHLH2 SORCS1 SORCS3 SPAG6 SPAM1 SPATA22 SPATA31E1 SPATA31F3 SPATA4 SPDYE4 SPHKAP SPIB SPIC SPINK2 SPMIP7 SPMIP8 SPOCK3 SPX SRRM4 SST SSTR4 ST8SIA3 STMN4 SUPT20HL1 SVOP SVOPL SYNDIG1L SYT10 SYT4 SYT6 SYT9 TACR3 TAFA4 TAGLN3 TAS1R1 TAT TBPL2 TCEAL2 TCEAL5 TCEAL6 TCL1B TEX101 TEX11 TFAP2B TMEFF2 TMEM132D TMEM151B TMEM174 TMEM179 TMEM196 TMEM229A TMEM72 TMIGD1 TNFRSF13B TNNT3 TPH2 TPPP2 TRAPPC3L TRARG1 TRDN TRIM50 TRIM55 TRIM63 TRPC7 TSHB TUBB4A UGT1A1 UGT1A4 UGT1A5 UGT1A7 UGT1A8 UGT1A9 UGT2B10 UGT2B11 UGT3A2 UMOD UNC13C UNC5D UNC80 UTS2B VEGFD VSTM2A VSX1 VSX2 VWC2 VXN WDR64 WFIKKN2 XKR4 XKR7 ZBBX ZDHHC22 ZIC1 ZIC4 ZIM2 ZMAT4 ZNF492 ZNF676 ZNF728 ZSCAN1
